Paper: PMC5773648
Source: Rummagene, which extracts columns of genes from supplementary tables. Genes are given as human symbols even where the study used another organism, and not in the table's order.

Column: 204_2017_2022_MOESM1_ESM.docx-0-Table_S1_Q-PCR_primers_used_for_the_ChIP-qPCR_validation_of_selected_unique_binding_regions_extracted_from_ChIP-seq_analysis_3
Caption: Supplementary material 1 (DOCX 18 kb)
Genes (8): RPL22 RFTN1 XRCC6 ACSL1 PNPO MAP2K7 CNR2 LAMA4
